Gene lists read by software from the paper's tables and supplementary files (Rummagene). Names were converted to human gene symbols, whatever the organism studied; row order is not kept.

Genes (10): FGL2, XPO1, SPECC1, PHB1, BCL2L1, SGTA, PPP1CA, JUN, CAV1, STAT3
Column: DataSheet_1.xls-string_interactions-node2
Caption: figure is depicted keeping in view of the interplay of various host-pathogen interactions. A **Supplementary Table 1**  Click here for additional data file

Paper: PMC8564481
